Paper: PMC3052778
Source: Rummagene, which extracts columns of genes from supplementary tables. Genes are given as human symbols even where the study used another organism, and not in the table's order.

Column: v1.xml-Table_3-Gene_Symbol
Genes (64): ADAM22 AGPAT4 AMFR ANAPC13 AP3M1 ARB2A ATF7IP ATP5F1A BCAP29 BST2 CARD8 CCDC127 CRIPT DBR1 DKK1 ELP2 FBXO7 FNBP4 FNIP2 GIMAP2 GOLPH3 GPATCH2 GUK1 HAT1 HINFP HMGN4 HOXA9 HSD17B10 INSR IREB2 JKAMP KLHL6 LRRC37A2 MAP3K9 MIX23 NARF OPHN1 PARVB PMM1 POLB PPIL3 PQBP1 PRKAR2B PRKCA PRKCI PSG4 PSMD4 PSMD8 RABAC1 RABGAP1 RBM6 SARNP SCOC SH3PXD2A SP100 SRPK2 STAG1 TIMM10 TSC22D1 TYMS VPS41 WDR17 ZFC3H1 ZNF213

Column: v1.xml-Table_4-Gene_Symbol
Genes (6): ATP5F1A BST2 HAT1 HOXA9 PTMA TYMS
